Paper: PMC6077100
Gene lists read by software from the paper's tables and supplementary files (Rummagene). Names were converted to human gene symbols, whatever the organism studied; row order is not kept.

Column: v1.xml-Table_1-Gene
Genes (9): CACNA1A CACNA1G FGF14 ITPR1 KCNC3 KCND3 KCNMA1 SCN8A TRPC3
